Gene lists read by software from the paper's tables and supplementary files (Rummagene). Names were converted to human gene symbols, whatever the organism studied; row order is not kept.

Genes (40): KAT8, OGA, EP300, BRD3, SIRT3, NCOA1, HAT1, HDAC9, HDAC4, HDAC2, KAT2A, KAT6B, NCOA3, HDAC11, CIITA, HDAC7, HDAC6, HDAC5, SIRT2, KAT5, BRD4, ATF2, KAT7, SIRT4, HDAC1, HDAC8, NCOA2, TAF1, CLOCK, BRDT, HDAC10, KAT2B, SIRT7, SIRT5, HDAC3, SIRT1, CREBBP, BRD2, KAT6A, SIRT6
Column: Table_1.xlsx-Sheet1-histone_acrtylation
Caption: and all patients’ identities were cancelled. Specific information of associated cohorts is listed in **Supplementary Material 1**  Click here for additional data file

Genes (34): SETD7, PRDM2, PRDM9, SUV39H2, NSD2, NSD1, PRDM6, MECOM, KMT5A, SMYD2, ASH1L, KMT2C, KMT5B, SMYD3, EHMT1, PRDM16, DOT1L, SMYD1, EHMT2, KMT2B, KMT5C, PRDM8, SETD2, KMT2E, HEMK2, SETD1B, SETDB1, KMT2A, EZH1, SETD1A, SUV39H1, SETDB2, KMT2D, EZH2
Column: Table_1.xlsx-Sheet1-histone_methylation
Caption: and all patients’ identities were cancelled. Specific information of associated cohorts is listed in **Supplementary Material 1**  Click here for additional data file

Genes (5): DNMT3L, DNMT1, DNMT3B, DNMT3A, TRDMT1
Column: Table_1.xlsx-Sheet1-DNA_methylation
Caption: and all patients’ identities were cancelled. Specific information of associated cohorts is listed in **Supplementary Material 1**  Click here for additional data file

Genes (23): RBM15B, YTHDF2, YTHDC2, EIF3A, YTHDC1, ALKBH3, FTO, HNRNPC, YTHDF1, HNRNPA2B1, METTL16, RBMX, IGF2BP1, IGF2BP2, ALKBH5, VIRMA, METTL14, RBM15, ZC3H13, WTAP, METTL3, IGF2BP3, YTHDF3
Column: Table_1.xlsx-Sheet1-m6A_methylation
Caption: and all patients’ identities were cancelled. Specific information of associated cohorts is listed in **Supplementary Material 1**  Click here for additional data file

Genes (14): NSUN6, ALYREF, DNMT3B, DNMT3A, DNMT1, NSUN7, NSUN2, NSUN4, TRDMT1, TET2, YBX1, NSUN3, NSUN5, NOP2
Column: Table_1.xlsx-Sheet1-m5C
Caption: and all patients’ identities were cancelled. Specific information of associated cohorts is listed in **Supplementary Material 1**  Click here for additional data file

Genes (9): YTHDC1, ALKBH1, RRP8, TRMT6, YTHDF1, ALKBH3, YTHDF3, YTHDF2, TRMT61A
Column: Table_1.xlsx-Sheet1-m1C
Caption: and all patients’ identities were cancelled. Specific information of associated cohorts is listed in **Supplementary Material 1**  Click here for additional data file

Paper: PMC9330038
